Gene lists read by software from the paper's tables and supplementary files (Rummagene). Names were converted to human gene symbols, whatever the organism studied; row order is not kept.

Genes (7): ACE, AGTR1, ATP2B1, CYP11B2, GSTT1, MTHFR, NOS3
Column: jpm-14-00323.nxml-Table_1-Gene

Genes (5): ACE, AGT, AGTR1, CYP11B2, TBXT
Column: jpm-14-00323.nxml-Table_5-Gene

Paper: PMC10971352
